Paper: PMC12786670
Gene lists read by software from the paper's tables and supplementary files (Rummagene). Names were converted to human gene symbols, whatever the organism studied; row order is not kept.

Column: jcm-15-00053.nxml-Table_2-Case_Id
Genes (26): MEN1, IDH1, BLM, POLE, RET, IGF1R, ZFHX3, EGFR, SPTA1, SLX4, ALK, ATRX, CDC73, JAK3, CHEK2, ERCC4, IRS2, APC, AXIN2, FGFR4, PALB2, ATM, RANBP2, ERBB3, DDR2, TP53

Column: jcm-15-00053.nxml-Table_3-Amplifications
Genes (5): CDK4, MDM4, FGF1, MYCN, CDK6
